Gene lists read by software from the paper's tables and supplementary files (Rummagene). Names were converted to human gene symbols, whatever the organism studied; row order is not kept.

Genes (415): IFI27, TIMP3, SULF1, CKLF, CALM2, MYLK, PDLIM2, LGMN, SYTL2, NDUFS5, ANAPC11, CD276, COL11A1, PARVA, RPL28, ISLR, PTMS, CAP1, MIF, PPDPF, RPL27A, RGS16, CUTA, EIF4E2, ENAH, NTM, RHOC, COPE, WFDC1, VPS25, FIBIN, MICOS10, CALR, PTTG1IP, ARLN, EFEMP2, AP2M1, PKM, CISD1, NEDD8, TMEM123, RNF181, MINDY2, SOX4, SH3GLB1, ATP5F1E, P4HA2, MMP11, PALLD, MMP7, LMO7, UBE2E2, COL1A1, MYH11, CHN1, TUBA1B, CCN2, FTH1, PCDH7, TES, POSTN, PRRX1, JPT1, TPD52L2, CREB3L1, ADAM12, CMIP, COA8, ARPC2, TPST2, SMCO4, NUTF2, MDK, THOC7, CST11, PSMC3, KDELR3, TAX1BP3, LAMTOR1, HSPA5, SPOCK1, ATOX1, SLC39A13, GAPDH, PLPP4, ARPC3, PFN1, EDIL3, PTK7, MSRB3, CD151, HCFC1R1, SH3BGRL, TMEM45A, DAD1, CDC42EP3, TFPT, SPARC, VKORC1, P4HB, TMEM158, ADAM19, SPECC1, RALA, ITGAV, TGFB1I1, CCN4, ATP6V1D, SRPX2, TAGLN, ANKH, FAM3C, MFGE8, ALDOA, NDUFA11, LMCD1, ARF4, TPM1, CNN2, IGFBP3, CAV1, TCEAL4, LSM1, WDR1, ANXA11, THY1, APCDD1, BAX, IGFL2, COMMD7, BRI3, ARL4C, ALDH1B1, TOM1, RPL27, DYNLT1, GJB2, MMP14, POMP, KIAA1217, RIN2, EPSTI1, COL12A1, GUK1, DAPK3, MYL6, COL8A1, LOXL1, GSTA1, LOXL2, UQCRQ, S100A16, CTSK, RCN3, ARHGAP1, MYL12B, SLC44A1, P4HA1, MFAP2, SUGCT, BMP1, SPHK1, DAP, C5orf46, PYCR1, LRRC17, IFT25, RBM3, TUBB6, NET1, GNPTAB, C1orf122, ANXA2, MAGED1, PGK1, SLC38A5, STMN1, COPS9, ITGB1, LAMP5, CHPF, ANXA6, RPS27L, MXRA8, DYNLRB1, TUBB, AEBP1, SDC1, ILK, FLNA, TGIF1, UROS, ANTXR1, NBL1, PGAM1, RGS3, CFL1, PLAU, FIS1, SSR2, ARF1, ZBED1, AKR7A2, ACTR3, FAM114A1, STMN2, CSRP1, TGFBI, C1QTNF6, ID3, SSR3, RUNX2, GREM1, RHOA, ATP5MC2, VSNL1, PHLDA1, LAMTOR2, DIO2, RPLP1, METTL9, ACTR2, MARCKS, PPIA, POLR2G, KDELR1, DCBLD1, TCEAL3, HSPA6, RAB32, CAVIN1, COL5A2, PRSS23, FKBP10, TMEM258, CBX1, VASP, PLOD1, C1QTNF3, H2AZ1, ZYX, ITGB5, NINJ2, GPX7, MYL9, SSU72, CNN1, CTSB, INHBA, KDELR2, GSTO1, WNT2, TP53I3, SCT, FIBP, ACTN4, TMED9, GPX8, CDH11, MARCKSL1, CALU, ACTG2, TXNDC17, GSTP1, CALD1, ADAMTS6, TRAPPC1, FN1, PDGFC, PERP, S100A11, YIPF5, CCDC74A, TFG, COL10A1, SLC16A3, MYDGF, PDLIM3, OSBPL8, TMSB10, KTN1, PDLIM5, CD99, DSG2, NAGK, MXRA5, ACTB, POLR2J, TPI1, MAGED2, TLN1, TADA3, ARPC5, ACTA2, OST4, BNIP3L, MATN3, BRK1, WNT5A, PDLIM7, ITGA5, RAB31, DPYSL3, FBXO32, TMEM167A, TMED2, FSCN1, DSTN, ANXA5, C19orf53, ZNHIT1, NOP10, PPFIBP1, BANF1, RPL26L1, SEC61B, NDUFC2, MYH9, CMTM3, NICOL1, PTHLH, SULF2, CLIC1, SDC2, SERPINH1, COX7A2L, EPDR1, VGLL4, ARHGDIA, SMARCB1, CHST11, BOLA3, ISG15, CALB2, MYL12A, SELENOM, CD55, VCAN, MORF4L1, COL5A1, PRELID1, HEY1, CAPZB, PPIB, GTF3C6, ELOB, COPZ1, HSD17B6, CMTM8, PLIN3, YWHAH, UBL5, THBS2, LDHA, ACTN1, RAI14, HTRA1, TMEM230, RBP4, PLN, CDC42EP1, NDUFA12, ENO1, ARSI, TPM4, PRAF2, SPON2, OSTC, C12orf75, SFRP2, TYMP, YWHAB, SNRPC, ZNF703, PMAIP1, CAVIN3, SPCS3, COX5A, RTRAF, LPP, SERF2, CD70, LGALS1, COL1A2, TPM2, AP2S1, STK17B, CD82, SNX7, SEC61G, IL32, MRPS6, PPIC, FABP5, SH3BGRL3, RABAC1, COX6A1, P3H4, COXFA4, DUSP10, EHD2, FAP, ACTG1, PHPT1, MRPL51, CTHRC1, ZNF281, EIF4EBP1, UBE2E1, TUBA1C, YIF1A, PPP1R11, RARRES2, CERCAM, TUBA1A
Column: 41467_2022_34081_MOESM6_ESM.xlsx-Top_DE_genes_per_cluster-Cluster_1
Caption: CLU and ACTA2 were differentially expressed in distinct clusters (Supplementary Figure 1o–p, Supplementary Data **3**)  Supplementary Data 3

Genes (840): TPBG, AKIRIN1, IL6R, ZNF331, TRA2A, ANGPTL1, SELENOS, SUN1, MYO1B, GLUD1, SRM, EIF4A1, C2, EBF1, TNFRSF10B, ZBTB21, WTAP, PRDX6, ABLIM1, B4GALT3, MCUB, GFPT2, MAPKAPK2, HMGCR, MT-ND1, GJA1, SLC25A44, CCN5, EIF3B, ABL1, DCN, FCGRT, NAA15, EPHX1, ATP1A1, NGF, CTNNB1, CREB5, FNDC4, TUBA4A, CSNK1A1, ADAMTS5, TOB1, NUP50, LRP1, PROCR, ECM2, RFX2, GTPBP4, USP15, MAN1C1, PMPCA, PPRC1, SLFN11, CDKN1A, AGTR1, EGFL6, C1orf56, IGF1, SLC25A33, TRA2B, GALNT1, TSC22D2, UGP2, CBLB, CD68, ARPC5L, ATF3, ATP6V0A1, SPATA2L, GYPC, OAF, MX2, BAZ1A, NIP7, WDR43, ADM, TNNT3, NFIA, DENND5A, MEGF6, CCN1, LDLR, LYZ, ADAM17, PDLIM4, CHMP1B, TIPARP, PDCD4, BZW2, TNC, G3BP1, VSIR, DYRK3, COL16A1, CD74, FOSB, CCT2, ATP1B3, CELF2, NABP1, ARC, IPO7, XBP1, PGM3, MGST1, ITIH5, FILIP1, SRGAP1, BDH2, MT1X, AHI1, EDNRB, MAP3K8, BCL2A1, STRN3, NR4A1, ZC3H12A, SGCE, CXCL2, HMGA1, ELN, ADAMTS15, C16orf89, PODN, PRNP, MIDEAS, FOXP1, IL33, RBMS3, C11orf96, ANKRD28, RAN, CCDC80, ZFP36, JUND, SLC39A14, STX4, ATP2A2, C1R, PPTC7, CYBRD1, LRRFIP1, C6orf62, ATG101, NFE2L2, RASD1, SSC5D, DUSP5, BIN1, MMP23B, UBE2G2, PTGIS, SPSB1, GPRC5A, CEBPD, TM4SF1, PNRC1, SOCS3, TXN, SPRY2, MT1A, PLAGL1, DUSP1, SRSF5, DPT, RTN4, CRABP2, ZFP36L1, HSPB8, FKBP1A, STEAP2, MEST, ARL5B, HLA-DQA1, PCOLCE, PALM, CPXM1, NFKB1, CDK17, CCL2, METAP2, LTBP4, CST3, ADAMTSL4, CPVL, MYADM, IGLL5, SIRT1, SOD2, PRKAR1A, PSME4, TFPI2, ZDHHC9, IL6ST, VGLL3, TNFAIP6, ELL2, CBX6, SLC20A1, DHRS3, ATP6V0D1, RRP1, S100A9, CPQ, TFRC, NAMPT, MLLT11, C1QB, MORC4, UBC, TUBB2A, DUSP14, EIF1, CTSH, REL, FST, CPE, CASP3, TNFRSF1A, ENPEP, SLIT3, SPTSSA, COQ10B, CCDC71L, ETV3, EIF3A, SEMA4A, TGFBR2, SLC43A3, PPP3CA, IL11RA, SPART, SELENOK, CEBPB, KLF9, TMEM176B, YWHAE, ACSL4, SMG1, MYC, YWHAG, CFD, VIM, PDPN, ADAMTS16, CBLN4, MMP2, CXCL3, KLF4, HLA-DRB1, KPNA6, SEMA3C, PENK, HLA-DMA, RGS1, EIF4A3, HAS2, CD52, HSD17B11, ANPEP, SAT1, CENPW, CTSF, GPCPD1, GPX4, PNRC2, COTL1, DNAJA1, STX12, ADAM15, CYBA, AGO2, HSPB6, PLA2G5, MPZL1, RCAN1, ALDH1A1, SLC27A3, NDRG1, GADD45B, MAT2A, NOP56, TLNRD1, PPP2CA, OSR1, ITPKC, KDM6B, UGCG, FBLN1, IGF2, S100A10, PTX3, ZNF385A, TNXB, ATP13A3, PHGDH, DNAJB9, TYROBP, LRRC41, CSNK1D, KLF2, EMP3, EIF4G2, ARL4D, PIGT, EGR1, AOX1, NAF1, HSPA9, CHD1, ACLY, SELENBP1, CXCL1, C1S, CYP1B1, STEAP1, CFB, OGN, ASS1, GNL3, XPNPEP2, CD83, CLIP1, TPM3, FOSL2, DDX27, AXL, FBLN2, NDFIP2, NXF1, GABARAPL1, SDCBP, FYN, PTPRS, PIP5K1C, GCLM, FAM20A, FGF2, EIF4E, ADAMTS1, EFEMP1, NOLC1, ERRFI1, PTGS1, RHOB, COL6A2, GSN, SMIM14, LAMA2, CREM, AIF1, HLA-DRA, PNO1, TUBB2B, FHL1, SREBF1, FOXO3, YBX3, NFATC2, NFATC1, FGFR1, SVEP1, EMILIN2, TFPI, JCHAIN, ICAM1, CXCR4, YWHAZ, LHFPL6, FAS, ADD3, ABI3BP, TPST1, FXYD1, TMEM9B, PLK3, AHNAK, UTP4, PANX1, MEDAG, ABHD14A, PABPC4, PAK1IP1, VASN, HLA-DPB1, CRIP1, SNCG, SAMD4A, RBMS1, SCARA5, AHR, MAFF, CAB39L, SAMHD1, CHL1, SERPINF1, RNF145, RPL22L1, EGR3, F10, HNRNPAB, CKS1B, IL6, DAB2, SF1, PDGFRA, LARP6, AKAP12, H2BC12, DCLK1, OTUD4, SCARA3, CHD2, VEGFD, MT1M, H6PD, RRAS2, TOR1AIP2, F3, TFE3, MRGPRF, MCL1, TMEM176A, EGFR, TENT5A, TOP1, HIPK3, SMOC2, HBEGF, LRRC59, EHD1, MIDN, LST1, NR4A2, TRABD, NGFR, APLP2, AMOTL2, HYCC1, PLA2G2A, PFDN2, NT5E, WSB1, GSTT1, TNFAIP3, NFIL3, SAMD4B, RBBP6, DIMT1, THAP2, BYSL, PTGES, ZFC3H1, NOVA1, SRRM2, RNF149, ARID5B, CADM3, CXCL8, PIM3, RSPO3, VCAM1, BOC, CAPG, MAPK1IP1L, ABCA9, MMP19, WEE1, MFAP5, PLPP3, SEMA6A, RANBP2, NOP58, CDV3, ERF, C1QTNF4, MFAP4, LGALS3BP, CSF1, TPPP3, ALDH1A3, DUSP6, RGS2, CHRDL1, HLA-DPA1, SRSF2, GNPNAT1, RAP1B, C7, RIOK1, ABCC9, CD81, HMOX1, IRF2BP2, CILP, GALNT2, PPP1R1B, ZFAND5, DLC1, PXDC1, PTGS2, SDC4, BAG3, RGCC, CTNNAL1, PNPLA8, EMP1, LAMB2, MT1E, CCL3, TNFAIP2, DPYSL2, DBN1, PPIL4, PAPPA, DPP4, CD44, NXT1, LENG8, NEGR1, ADAMTSL3, SFT2D1, SLIT2, ARL6IP1, PSAP, PTGDS, TNFAIP8, HLA-DQB1, PDGFD, APBB1IP, ITM2A, EIF5A, COL6A1, VEGFA, HEXA, RPF2, DCUN1D3, CRISPLD2, CD248, LHFPL2, EAF1, SAR1A, PPP1R15B, IDI1, ADAMTS4, EBF2, PLAUR, HNRNPH1, HNRNPF, PCOLCE2, CMTM7, RNASE4, SPTAN1, LRRN4CL, CXCL14, WT1, MT2A, PPP1R15A, ZFP36L2, ARL6IP5, CXCL12, GPC3, NUP58, CD58, AMD1, BTG2, TNFSF10, FXYD5, CD34, NUCLEOLIN, THBS1, SRSF6, LEPR, STAT3, FKBP11, KPNB1, SLC2A3, CHI3L1, HLA-E, OLFML3, PPIF, UAP1, IGFBP6, NAA50, METRNL, PCSK5, AKR1C3, COLEC12, ACADVL, RAMP2, EFNA5, GABARAP, PSMC4, BDKRB1, AHCYL1, SASH1, PLAC9, ETF1, POLR1C, SRRT, MLF1, NHSL1, RBM39, DCAF13, PHLDB2, GPNMB, HMGN3, HSPG2, JUNB, NTRK2, FERMT2, ELOVL5, HIF1A, NUP153, USP2, IRF1, CYCS, RALGDS, FGF7, PLTP, INSIG1, TMEM88, TRIO, RBMX, PAMR1, RELB, PI16, ARF6, PLEKHA4, ACKR3, GPSM2, CYB5D1, ABCA8, WNT9A, LIMA1, HERC4, FAM133B, FCN1, TACC1, KLF6, HNRNPU, PRICKLE2, TCN2, B4GALT1, G0S2, CDC42EP2, SERTAD1, PRRG3, NIFK, EIF5AL1, PIM1, ESYT2, ODC1, IFNGR1, RDH10, PTP4A1, TUBB4B, HNRNPA0, PROS1, IER3, MT1G, SOAT1, CSRNP1, BDKRB2, PPA1, SFPQ, OMD, FBLN5, ADH1B, STK40, DIRAS3, CLCF1, CD47, PGAP1, GLUL, CLDN11, NAP1L5, NFIB, NR4A3, SFRP1, PDK4, CFH, ADAM33, RGS10, GSPT1, LMNA, FSTL1, PDGFRL, EIF1AX, NFKBIZ, FBN1, IGSF10, CUL3, TMT1A, TSPYL1, EFHD2, FGL2, EPB41L3, MAP2K3, ANXA1, ZC3HAV1, APOE, SLC19A2, TAF1D, TRMT6, BAIAP2, GAS7, FOSL1, CD14, EGLN1, PLSCR1, STOM, CCNL1, LTBP3, SERPINE2, S1PR2, SRGN, BIRC3, S100A6, SLC7A5, SLC1A5, DDX5, CCL4, FAM180A, C3, AKR1C2, FLNC, NOP16, SLC16A1, GAS6, NCALD, FSTL3, BZW1, SIK1, NNMT, CAPZA1, KLF16, HAS1, JMJD1C, SGK1, PER1, KPNA2, ANK2, HNRNPUL1, CILP2, S100A13, RNF139, RPIA, ADCY3, TMED5, KLHL21, MBNL2, ABL2, GLIS3, APOC1, NFKBIA, EIF3J, COL14A1, THBS3, CFI, FEM1C, S100A4, GADD45G, LSP1, OSMR, LIF, TNFRSF12A, SLC43A2, PHLDB1, ASB1, DDX3X, FLRT2, LAMC1, IFI6, HEG1, CRY1, DOK5, PER2, HSD3B7, IL1R1, PDE4D, PLPP1, SYNCRIP, EIF1B, ZSWIM6, ANGPTL4, SH3BP5, ATP2B1, C17orf58, LAPTM5, TGFBR3, DDX21, U2AF2, RAB21, CDC42SE1, TRMT10C, AKR1C1, CLEC3B, DHX15, BTG3, SERPINE1, ATXN7, ZNF593, SPTBN1, RNF122, IGFBP4, CDON, WNT11, TRIB1, FNIP2, SLC4A7, UGDH, LAPTM4A, GPX3, TAGLN2, SELENOP, TSPAN8, STARD7, MFSD2A, DUSP2, KIF1B, USP36, TRIP10, CPB1, TOB2, S100A8, CLU, CTSL, ST3GAL5, SPRY1, BICC1, TAF13, TRAF4, HOMER1, SRPX, MRC2, NPR1, ADAM9, GEM
Column: 41467_2022_34081_MOESM6_ESM.xlsx-Top_DE_genes_per_cluster-Cluster_2
Caption: CLU and ACTA2 were differentially expressed in distinct clusters (Supplementary Figure 1o–p, Supplementary Data **3**)  Supplementary Data 3

Genes (563): ARNT, TCOF1, ASPSCR1, FOXA3, ADAM17, ADAM10, PPARA, FOXO1, CD300LF, ACSS2, PLCG1, RAPGEF3, AR, RAB27A, BHLHE40, MSI2, FBN1, POSTN, CRYAB, FZD6, PHOSPHO1, LDLRAP1, LECT2, CD53, CLEC1B, MYC, HOXA5, MAFK, FST, FFAR1, GPC1, MOAP1, MERTK, TICAM1, RUNX1, LCAT, FGF3, TFRC, AKT1, MIF, FGF5, FASLG, CD38, TSC1, LEP, XIAP, MAPK14, TLR4, LAMB2, YAP1, RRM1, INHA, AGER, IL1B, WT1, IFRD1, HIPK2, PCBP1, ADAM12, FOXO3, SPARC, PIEZO1, PDGFD, ADA, IKBKG, C5AR1, IL11RA, NFAT5, LMNA, DMD, USP19, TRAF6, AGTRAP, FZD5, SCD, VHL, SYNJ1, VEGFA, TRPS1, TET2, PAF1, HIRA, FOXP3, PTK2, ITGA9, PRKCQ, PUM2, PTBP1, STING1, DLL4, TNF, STK11, RNF2, CITED2, ADORA2B, IKBKB, TRPV4, FDFT1, ABCB4, CNMD, CDKN2A, SLCO1C1, KRAS, FOXO4, MAPK1, LIN7A, NFYA, APOE, RGS10, DVL2, ELP3, DIO3, TEAD4, CYP19A1, MOG, GNA11, TAF4, RGCC, FGF2, LDB1, ABCG1, FOXL1, WWTR1, MPZ, ELP1, COMMD3-BMI1, RBPJ, EZH2, EGR1, KRT17, LEO1, CDC20, NECTIN3, WNT3A, PRKCA, ITGB2, NCF1, IFT88, MEN1, TIRAP, SLC40A1, LGALS1, DCN, GATA3, MAD2L1, IL4, DNMT3A, CTSB, MAP3K14, MAT2A, FHL2, FOS, RET, ARNT2, PRF1, BDKRB1, BDNF, CBFB, MET, KL, PTGS1, HOXA2, GNAQ, ILK, ABCA1, CSRP3, UBD, WNT5A, TSLP, POU4F1, NFIB, TAF4B, PTHLH, NCSTN, NOX4, ZIC3, TGFBR2, HOXA4, PTCH1, NLRP3, PLEKHA1, GPRC5A, NPM1, MYOCD, PANX1, CCND1, SCAP, CSF1, ACAT1, HNF4A, ELK1, GLI2, CASP6, BACH1, TRIM72, ADAM9, LIF, YWHAQ, INSR, KLF2, NHERF1, PURB, GRIN1, ATG5, ATP7B, DBP, SGPL1, MMP14, IRF6, SERPINE1, FKBP5, LEPR, EED, NHERF2, GPD1, CASR, PPARG, CHADL, FGF9, ISL1, HTT, NR4A1, NFKBIA, S100A8, INSIG1, SLC14A2, RAB1A, MALT1, STEAP3, MRTFA, HOXC8, TEAD1, ACLY, CYP51A1, RIPK1, PLAGL2, CSF1R, HRAS, STK3, EP300, EIF4EBP1, RAC2, PSMB11, IL25, MGP, COL6A1, CDC73, CBX2, MFSD2A, TIMP1, TNFRSF25, NREP, LTB4R, PON1, GATA6, IL10, CEBPE, PINK1, ADAMTS18, AHR, KIF3A, IRS2, ICAM1, RXRA, EREG, OPN4, PRKAG3, MDC1, PRKAA2, APOA1, NCOA2, RHO, ETS1, EOMES, BMP10, SRF, FGF6, MYD88, EGLN1, NKX3-1, ZEB1, CIDEC, MAT2B, PIK3R1, NR2F2, ADIPOQ, DICER1, SMAD3, OMP, BRCA1, SMAD7, PFKFB3, SLC2A1, MRTFB, CEBPA, GNL3, CASP1, CCNH, LCN2, EPAS1, MST1, SLC13A1, ACTC1, OSM, SUZ12, CDX2, SOX18, INSIG2, WNT1, SLC7A2, MAPKAPK2, RAC1, DNM1L, PRKG1, TGM2, PDGFC, NR3C2, IFNG, CD44, JUNB, PAX7, KMT2A, ROR1, CDKN1A, MBTPS1, PISD, TRAF3IP2, HSF1, C5, PPARGC1A, SREBF2, GATA4, STK40, TP73, ADAM15, MAF, BACH2, LRAT, VDR, PTEN, EPHX2, LATS2, CREB1, RARG, ACOX1, BARX2, PUM1, CTNNB1, B4GALNT1, IRS1, DIO2, PDCD10, IL2, SHOX2, TNFRSF1A, LPL, ASXL1, CREBBP, PML, NOG, LIN7B, DAG1, LEF1, SOX9, DOT1L, DES, SLC25A13, HIPK1, FABP5, ARHGEF12, NCOA3, SNAI1, CPT1B, IPO9, HMG20A, FOXA2, GFUS, CHUK, HTR2B, CISH, CLPX, OLR1, VAV1, HNRNPR, IFNB1, VLDLR, COMMD1, PBX3, P2RY2, IL6, FAS, IGF1R, NOTCH3, PCSK2, PPARD, ZYX, MKNK1, LAMTOR1, UBE2K, RORA, STAT6, FRS2, SETD2, SMAD1, SH3TC2, MB, AGTR2, ALPL, TP63, HMOX1, PRDM8, MFN2, CSF2, OGA, PCOLCE2, RXFP1, CAV1, KIF21A, FECH, PDZK1IP1, PHF1, PPARGC1B, E2F1, SIRT6, HDAC1, RPTOR, EIF4EBP2, PTGER4, POU2F1, NOS2, ADORA2A, GCH1, MYZAP, HNF1B, MYF6, HDAC4, SURF4, DUSP5, DBI, DKK2, AQP3, IL18, DNAJC3, LATS1, TAFA4, TARDBP, PRKAA1, RC3H1, IP6K1, FZD2, NR1H4, IL1A, DLX3, MED13, CXCR4, IKZF1, LDLR, SLC9A1, LRP6, SALL4, ANKH, SCARB1, SPP1, NFE2L2, PLEKHA2, TOR1A, ELOVL5, SP1, IFNAR1, PDZK1, PDPN, SOX2, NUPR1, TNFSF14, NR1I2, NR1H3, APBA3, PTGS2, HDAC2, PFN1, SMPD1, ATP1A1, PDE8A, TERF2, IL17A, C3, NOS1, TP53, MYT1L, FOXM1, HOXA10, IL5, STIM2, RETNLB, KEAP1, ATXN1, BSCL2, STAT1, KRT18, COX6A2, SLC22A5, GSN, GDF11, FGFR2, UCP1, KLHL40, ATP6V0A2, MSTN, CREM, TET1, JUN, KAT2A, MBOAT7, POR, SFRP1, MYCN, CEBPB, ETV5, ALDH1A2, ITGB6, LTBP1, N4BP1, EGF, STIM1, LGR6, PLAU, YY1, LAMA2, PGF, RAD51C, S1PR2, GON4L, NOS3, ID2, PPP1CA, MYH9, ERBB2, PDK2, CCR2, KLF11, MLIP, RSPO1, MAP3K8, KRT8, KLF4, SYTL4, APC, TGFBR1, KDM5B, KAT6A, DGKD, LIPE, PDCD1, RPS6KA1, IL13, HOXA11, MYT1, HIF1A, ACVRL1, CD247, USP20, PPIF, PTGIS
Column: 41467_2022_34081_MOESM13_ESM.xlsx-5_C1_Upstream_regulators-2000-2022_QIAGEN_All_rights_reserved
Caption: biologically independent domes for shControl-CM-treated and KPC-shBrca2-CM-treated PSCs. (b) Schematic representation of the workflow. 2×**10**  Supplementary Data 10

Genes (524): FCGR2A, IL17A, STEAP2, ZBTB10, MMP9, TXNRD1, ATF3, MTNR1A, FLT3LG, PLCG2, CEBPA, TIMP1, RUNX1, SPRY1, ICMT, IL9, ARHGAP31, ID2, MAPK9, CREM, TGFBR2, BACH1, NLRC5, RHOJ, CYFIP1, GLI2, CARM1, SPHK1, SIRT2, FOXM1, TGFB1, CHUK, NFATC2, RBPJ, LIPE, OSMR, TLR3, CDO1, DNMT3L, CCAR1, CBFB, HSF1, CTSS, NCOA1, PIK3CG, PTPRJ, TNFRSF1B, DLX2, STAT5B, CEBPB, FEM1A, SIRT1, PTS, DUSP11, RIPK2, SLC27A4, STAT4, MYT1, IL1R2, NR1I3, IL17F, TIRAP, CHD4, MET, IDH1, KLF11, MAP2K3, CREB1, NR3C2, HSPA9, MYF6, PGR, SERPINE1, IRF3, CREBBP, ZBTB20, IL13, ATG7, GHSR, NCOR1, TP73, APOE, GLIS2, FAS, IFNG, ITGB2, TGFBR1, CGAS, ZNF613, PSMB11, RXRA, TREM2, PPARG, WWOX, SOCS1, AICDA, PIM2, BPIFA1, CDC23, TLX1, SRSF2, EGR1, SPRY2, USF1, ULBP1, CDKN2A, TNFSF12, PNPT1, ADAM10, PTPN1, DYSF, XRCC5, NPM1, BAX, FOS, IL11RA, AHNAK, PRKAA2, NGLY1, SMPD3, ID3, HSPG2, IFI16, PTGIS, JMY, ROCK1, IFRD1, POU5F1, FLNA, RBMS1, IL12B, FMR1, SMAD3, PRDM1, RELA, CFH, IFNLR1, JAK2, OSBPL8, KRT17, RPS6KB2, NME1, LHCGR, LGALS3, IL10RA, INHA, TAF4, TFEB, IL6, IKBKE, PRDM16, IL5, FOSB, UTS2R, CD38, CSF2, CITED2, MYCN, FDFT1, RHO, MAVS, BPTF, NPR1, EXT1, TLR5, FOXL2, SGTA, TNF, TICAM1, ATP6AP2, SP3, NOD2, NCOA2, ALDH1A2, FOXO4, ID4, STAT3, FOLR1, SMAD4, KLF10, PLK2, OSM, CXCR2, COLQ, NFKBIA, ASXL1, ADAMTS12, CDH11, KITLG, COL9A1, EGLN1, ERAP1, PPIF, PHF2, TMEM79, NR5A2, IL36R, THRB, IGF2, UCP1, JUND, EPAS1, FZD9, RETNLB, LAMB2, SLC9A6, DUSP1, DDX17, NEK6, INSL3, SETD2, IL1A, NFIX, IGFBP2, TRAF3, EP300, NBEAL2, EIF2A, TANK, AKIRIN2, DRD2, RCE1, PFKFB3, KDM3B, CCR2, C1QL4, PTEN, TSC2, SGMS2, PLA2G4A, EBF1, STING1, SMARCA5, HOXA10, BDNF, CCN2, SIRT7, GPER1, DKK1, RGS2, SMARCA1, PRKAA1, MTNR1B, JAG1, GAS6, FSCN1, C5AR1, WNT1, COL5A1, ITGB1, GNA11, TRIM14, SPRY4, NEIL2, MAP3K5, ASH1L, PAG1, DES, MSR1, NR1H2, ZBTB16, EFEMP2, VSIR, TRAF3IP2, TPH2, RBM39, SIX5, CFB, FCER1A, STAT5A, USP18, MMP2, TIMP4, WT1, PHGDH, ARHGAP21, SUCNR1, HNF4A, RPA1, LDB1, SP1, IL27, TBK1, AIM2, STRA6, NEDD9, NEDD4L, NCF1, KDM1A, IL36A, THRA, AHR, ESR2, IL6R, NAB1, TLR4, GATA4, WDR5, MAPKAPK2, MYRF, METTL3, SOCS2, GCDH, DOCK8, YAP1, LIF, PIK3R2, NKX3-1, SENP3, STAT1, MXD4, YWHAZ, SIRT6, PTPA, PRKAG3, DIO3, SMARCA4, ANGPT1, VDR, TAPBP, MARK2, S100A8, IKZF1, FKBP10, NR1H3, C1QA, JUN, GATA6, TFRC, IL2, STAT6, NAMPT, CHRNA7, STEAP1, RGS10, METTL8, IKBKB, SLC27A1, IRF7, CASR, CXCL2, NFE2L2, MKNK1, HOXC8, CYP19A1, USP19, PTGER4, PAPPA, EIF4B, TFAP2B, ZNF106, MPZ, LPIN1, NEK7, NLRP12, ANKRD17, PSEN1, PAK2, CLEC12A, INHBA, LMNB1, TAS1R3, IFNB1, EDNRA, EZH2, ST14, MYOC, SOCS6, AGT, SAA1, CREB3L2, HUNK, TLR9, ADM, FADD, TRIM24, IRS1, OGA, IL1B, HDAC1, SLC8A1, PIM1, BID, SQSTM1, ADAM12, ACOX1, KDM2B, CTNNB1, CX3CL1, ATF4, KIF1B, DNASE2, STEAP3, GIPR, PHF8, MEIS2, ESR1, ZFP36, PTPRS, GSR, SOAT1, GNAS, FCGR2B, BSCL2, PTP4A3, RIGI, NFKB1, DHH, DDX1, SLC22A5, HIF1A, CYBB, CSF3R, IL4, TET2, MED4, HUWE1, HMOX1, FEV, ITK, LCAT, FOXO1, FZD8, CSF3, CCDC80, POU4F1, SAMSN1, SPINT2, PPP1R15B, TP53, NAP1L2, CADPS2, EDN1, PIK3R1, NCOR2, GNAQ, DDIT3, JAM2, EIF4E, MYD88, DICER1, MAPKAP1, CEBPD, TNFRSF1A, UBE2I, CD44, IFIH1, IL7, NRAS, NOTCH1, DSP, FGF1, FBXW7, UNC5B, CHADL, SASH1, USF2, ACKR3, GFI1, DCN, STAT2, PRKACA, IGF2BP1, LTBP4, ZFHX3, TWIST1, ACKR2, CDKN1B, ST13, FOXO3, AEBP1, PARP14, AP2M1, COL4A3, POU2F1, EBF2, IL10, MSTN, IKBKG, LDLR, MED24, RNASEH2B, SFPQ, SOX2, CYTL1, KMT2A, RXRB, PTPRE, TNK1, FMOD, PPARGC1A, TREX1, C3AR1, BMP10, TRPV4, APC, IL1R1, JAK1, ZNF503, PAX7, SYK, PPARA, IRAK4, LGALS12, P2RX4, AIP, COP1, IGFALS, GATA2, PLK4, TIMP3, CREB5, HTT, TLR7, NR3C1, IL12A, IFNAR1, KCNJ10, ZMPSTE24, IRF5, FAM3B, EIF3A, CSF1, NFKB2
Column: 41467_2022_34081_MOESM13_ESM.xlsx-6_C2_upstream_regulators-2000-2022_QIAGEN_All_rights_reserved
Caption: biologically independent domes for shControl-CM-treated and KPC-shBrca2-CM-treated PSCs. (b) Schematic representation of the workflow. 2×**10**  Supplementary Data 10

Genes (29): CEMIP, SPRR1B, WFDC1, S100A2, CATSPERB, SLC6A8, DES, TNC, KCNMA1, KCNS1, A2ML1, ARHGEF39, ST6GALNAC5, GAS1, GREM1, ROGDI, OXTR, MUC5B, KRT6B, ROS1, CD177, HOXD10, SERPINA1, SLC34A2, PDZRN4, CRABP2, SERPINB4, CKMT1B, UBTD1
Column: 41467_2022_34081_MOESM7_ESM.xlsx-Upregulated_DE_genes-Gene
Caption: RNA-sequencing on CAF-rich regions from 12 patients (5 BRCA-mut and 7 BRCA-WT; Supplementary Data **4**)  Supplementary Data 4

Genes (9): STAP1, CXCL9, APOL3, CD72, CD8B, FLT3, IRF4, TBX21, COL25A1
Column: 41467_2022_34081_MOESM7_ESM.xlsx-Downregulated_DE_genes-Gene
Caption: RNA-sequencing on CAF-rich regions from 12 patients (5 BRCA-mut and 7 BRCA-WT; Supplementary Data **4**)  Supplementary Data 4

Genes (108): HNF1A, SLC22A5, BHLHE40, EDNRB, MYBL2, TREX1, ACKR2, FZD9, IFNL3, MYCBP2, NFATC2, STAT1, KLK3, EP300, IFNAR1, E2F4, HMGN1, POLG2, IKBKB, IRF3, STING1, LTBR, TNFSF10, IFNG, IKBKE, DMP1, MAPKAP1, TNK1, COP1, SOX17, ATM, BSCL2, MARK2, PLK1, CGAS, IKBKG, ADAM10, MYOD1, AGTR2, CFB, CITED2, RIGI, RACK1, ID1, TLR3, CHUK, LRP8, TBK1, RARG, ZBTB10, HAVCR2, C3AR1, ZFP91, IRF9, NGLY1, IRF7, TICAM1, TLR9, RARB, STAT5A, ESRRG, C1QA, SPRY2, MKNK1, CEBPD, NFAT5, DNASE2, SSB, LCAT, PTGER4, NBN, KDM1A, SHARPIN, ST8SIA1, HPN, IFNB1, TP53, RPS6KB2, FAM3B, H2AX, IL10RA, TET2, B4GALNT1, CSTB, SOCS1, MYOG, STAT3, DYSF, CD44, DUSP5, GATA6, DUSP11, PTH1R, CLEC12A, SPRY1, GALNT3, CASP3, CASP7, RARA, MDC1, PTGDR, PKD1, CPB1, CX3CL1, RPS6KB1, MAP3K1, ZSCAN10, DUSP1
Column: 41467_2022_34081_MOESM11_ESM.xlsx-10_shBRCA2_CM__Upstream_reg-2000-2022_QIAGEN_All_rights_reserved
Caption: of KPC-shBrca2-CM, KPC-shControl-CM, or normal growth medium (DMEM), as control (Fig. 5a, Supplementary Data **8**)  Supplementary Data 8

Genes (957): JAK1, KDM1A, STK4, SRF, CCR5, NEIL2, PIN1, GAST, S100A8, RALBP1, APP, CYP1B1, HCAR2, PRKAG3, C3, ICAM1, STAT3, APOA4, OSM, PDK2, SPI1, INSIG1, SDHB, UBL4A, BID, SIGLEC1, TGM2, BAP1, NLRC3, CREM, IHH, KCNK9, TRAF1, IKZF2, PTGS1, BCLAF3, VEGFA, PTK2B, ABCA7, RC3H2, HNRNPU, GNB2, SMARCA4, STAT1, PTEN, ATP7B, GPRC5A, CD300E, TMEM79, NHERF1, TRAF6, ITCH, BTG2, CD38, BACH1, IFNAR1, PTPRJ, MMP10, NLRC4, HOXC6, PARD3, CLEC7A, MED13, MUC2, NQO1, PTGER4, IL18R1, WWOX, TRADD, RIGI, ZFP36, PTAFR, CFLAR, WDR77, POMC, RORA, CD200, CTNNB1, KCNN4, MAPKAPK3, CCL22, ADAM10, STX11, IRAK4, SOCS6, CA9, TLR1, MAP3K8, NR5A2, PDE10A, STAT2, PPP4C, ACE2, IL4, SH2D3C, SMCR8, PTGIS, SLC39A8, FOSL1, TLR5, RAG1, ADAMDEC1, MAPKAPK2, IL1RAP, TNFRSF1A, SLC16A3, S100A9, MBIP, CHUK, CSF3, MEF2D, TLX1, ATF6, CCL5, BMP2, GATA4, TRAF3, NR3C1, SDC4, SLC17A6, PROCR, C5AR2, DHX15, LUM, FOXA2, DIO2, RBPJ, PIK3CB, CCL4, MCOLN2, TNIP1, ABCB1, PYCARD, MTF1, BCL10, CD274, FBXL5, CCDC3, NACA, CC2D1A, COP1, GLRX, IL6, FOXO3, LIMD1, PTGER1, SAMSN1, YES1, IL9R, CXCR2, TLR7, LPIN1, AHR, EIF4EBP1, IKBKG, RGCC, MAPK1, EYA1, STAP2, ENPP2, ATG16L1, N4BP1, GDF11, STK38, PTGS2, SCIMP, RXRB, LBP, ADORA2A, IL10RA, RPS14, TRPA1, PPP1R15A, STING1, SLC39A4, NLRP12, HDAC6, PPT1, CD300LD, CXCL6, PTGDR, PTHLH, RAB7B, TRIM8, OMP, FGF10, NDFIP1, MAS1, HSPA5, SMAD2, TRHR, AXL, ITGA8, NFKBIZ, IL22RA1, IL36RN, SCNN1A, TKT, IARS1, PON2, CHRNA7, PI4K2A, LRRC17, FEM1A, DUSP1, RPL13A, BIRC2, CISH, ANK3, TGFBR1, TSHZ3, PRKRA, PROC, NT5E, NOS2, CLEC4E, RTN4R, SARM1, VTN, TPSG1, HAS2, GATA2, MAPK8, PTX3, SOCS1, HMOX1, FCGR2A, ROBO3, HCAR1, ITGB2, PIK3CG, CYSLTR1, SLC11A1, NBEAL2, GATA6, HSPD1, DRD5, LCN2, NR1H3, LTBR, GLI1, MRTFA, FAS, MMP7, ST14, TNK1, ANGPTL4, PIMREG, STK3, BCL3, YAP1, S1PR4, RETN, RASGRF1, EP300, CD6, STAT6, C5, GLI2, F3, FYN, SLC15A4, DICER1, CEBPG, XIAP, NASP, CBL, IL22, ADIPOQ, PAPPA, MAP3K3, NEK6, BPIFA1, IL12B, RHBDD3, MERTK, TGFBR2, ABCD2, IL33R, GPBAR1, RARB, TBL1X, IL36G, USP37, IL36A, DSPP, IRF5, ARID5A, TEAD4, WWP2, PFN1, MVP, IL36R, PARP1, EZH1, EPO, RUBCN, TNFRSF1B, CRADD, HIF1A, FABP4, IL17F, SDC1, SEMA3E, CLEC4G, DHCR7, MUC13, CYP26A1, DES, CD44, GUCY2F, CDHR1, ARG1, RAB10, LGR4, CEBPA, ADAM12, SMAD6, AHSG, TRAF5, GATAD2A, IL27RA, CCKBR, KLF11, P2RX4, DIO1, GLP1R, S1PR1, CARM1, ACLY, PTPN11, DAXX, A4GALT, ALB, MSTN, TNF, PECAM1, CYP2E1, ID2, PAGR1, RGMB, IRAK2, ADA, POU2F1, LRG1, TP53, IL17RA, HOXA10, SSB, VEGFD, GPAT3, CCL11, SLC12A3, OGG1, RNF122, NLRC5, CDKN2A, IRAK1BP1, HMGB2, NMI, CD28, EPAS1, NCOA2, CYP27B1, GPNMB, NFAT5, THRA, HSF1, HRAS, SLC16A1, PTPRE, IL1RAPL1, TNC, ST13, METTL3, F2, C5AR1, UACA, PNPLA2, NR3C2, RELB, TP73, DLG1, PRKAB2, OPA1, BMX, USP7, LRP6, BCL2L11, MAP2K2, TNFRSF18, ITGB1, ITGAM, THBD, THRB, FOXP3, TNFRSF25, NPY2R, SGMS1, AGT, DHX9, LMAN1, KRAS, PHLPP1, CARD9, NFKBIE, TGFA, PNPLA8, MAVS, IL33, NR4A1, HOXC11, CAVIN1, CR1L, STEAP3, SIRPA, SIRT1, PLCB3, IFNAR2, CEBPE, PTK2, STK11, PLIN2, FAIM, CSF2, HYOU1, UNC5B, PADI4, FOS, TSC2, COMMD3-BMI1, HDAC7, CLEC6A, MMP9, NR1H4, SMAD3, EZH2, ADORA3, POLG, IL1A, ABCG1, NOS3, MALT1, PTPN12, ARL5B, EIF2AK2, CTSK, FLT3, FASN, TRAF3IP2, TFRC, NFIB, BCL6, SRD5A1, EEF2K, IL6ST, IRAK3, RAC2, CSF1R, NPM1, ADAMTS12, KITLG, STAT5A, POU5F1, PTPN2, DYSF, PRKAB1, AIP, TLR8, IRF2, PRKD1, FSTL1, GPR84, SELE, KLF4, JUND, B4GALT1, FCGR2B, USP18, ATF4, NOD2, OGT, PINK1, OSMR, IL11RA, ARRB2, TRIM14, ACSL4, SOD3, LIPE, NRAS, TLR3, F13A1, SERPINE2, IL2, SLC22A3, ALOX15, HSPB8, FKBP4, PRKCB, BTNL2, PDCD10, IL12A, MYC, SQSTM1, CLEC4D, ADGRF5, TLR4, TBXA2R, MAP2K3, PDK4, GPR132, RAPSN, TRAIP, CASR, DUSP22, PRKN, MARCO, FLT3LG, CREBBP, MAP3K5, SPATA2, CITED2, BBS12, PARG, KLF2, MAPK9, JUNB, SETD7, RPTOR, HRH3, SCAP, PLCG2, HMGA1, RETNLB, BMP10, PPIF, PDE3B, PEBP1, CDK5, GRM5, HCK, RASGRP4, CTTN, GREM1, TIPE2, SCD, AKT1, PLK1, OGA, IKBKB, LIF, PRMT2, RPSA, CD300C, FST, CLIP1, HSPB1, PIP5K1B, SH3TC2, HIVEP2, NPNT, PRKCD, RNF31, RSPO3, KHSRP, HDAC3, FFAR1, DGKZ, MRTFB, PLCE1, ZNF521, NPY5R, FGF6, CEBPD, GNB1, IL18BP, SENP6, IL18RAP, ESR1, BACH2, ETS2, NCSTN, TXNDC2, VDR, ZBTB20, PRKAA1, ZC3H12A, POR, COCH, EIF2AK1, NFKBIA, LGALS3, WNT11, AQP11, EGFR, MAPK14, TLR2, ARF6, PRKAA2, MMP14, TRIB2, RNF152, FOXL1, ADRM1, ATP7A, ANKRD42, CXCL2, MAPK7, MST1R, TNFRSF8, IFRD1, F2RL1, PTPN1, HSP90B1, ABCA1, HOXD11, SEMA7A, APC, EIF4E, CDK6, USP19, PTPN22, SFTPD, CPB2, IKBIP, CYP7A1, GNAI3, MSR1, TCF21, CLEC10A, CAV1, CD14, PELI2, PILRB, IL10, CAPN1, DUSP10, PAX5, PFKFB3, FLT4, LGALS1, IRF3, PPP1R18, LAMA5, IL17A, IGFBP1, AICDA, IFT88, PROM1, LRP1, BSCL2, DGCR8, IFIH1, PON3, SERPIND1, PSMB10, CIDEC, DUSP5, PRLR, BAX, ATF3, RELA, TIMD4, GNAI1, ID3, IL1B, DNMT3A, TREM1, TIRAP, IRF4, ATP6V0D2, DEF6, SFTPA1, IL17RD, GADD45A, KRT17, PPARG, GATM, LHX2, ZBP1, ATG7, PGF, FZD5, UNC93B1, CD47, IL18, LRP5, IL13, EBF1, CLU, TERT, STAT4, TRPM2, CIRBP, LEPR, EIF4EBP2, REV1, FGG, SPP1, BCOR, CDKN1A, AGER, HSD11B1, CSF1, TNFSF11, TRIM38, HSD17B14, CTCFL, TBR1, IKBKE, LGALS12, ADM, CYP1A1, SOAT1, MAT1A, SLC40A1, FOXA1, NPY, IFNLR1, ADORA2B, CHD4, TGFB1, FAM3B, GNAQ, IKZF1, SLC9A3, MARCHF2, PIAS4, AREG, TRAFD1, EEIG1, CFTR, SERPINE1, MAP3K1, VIPR1, NFKB1, BHLHE40, PRDM1, LRRC4C, PSMB11, HSF4, RHO, GUCY2D, CYP4A11, NUMB, FKBP10, IRF1, ACOD1, CX3CR1, C1QA, CYP26B1, GSK3B, C3AR1, MST1, FGF3, IL23A, PIAS2, TNFSF14, PPM1L, ZBTB7A, NFATC2, BIRC3, CTSC, ERO1A, PPARD, ACSS2, EMD, APOE, NPC1, PRKCI, XPO1, NMU, CYBB, TLR9, SAV1, GPS2, MAP3K2, S1PR2, CCDC88A, SLC16A2, MMUT, FZD8, SAA1, TICAM1, CASP1, GPR37, RAPGEF4, NTRK2, MIF, USP25, RORC, JUN, NEU1, P2RY4, COX4I1, ELOVL3, MTOR, KDM6B, TNFAIP8, IFNG, EGR1, BACE1, HDAC4, IL1R1, IL17C, RYR2, SPINT2, TAB2, IGFBP3, AEBP1, TREM2, CERS6, CYP19A1, MYD88, ARG2, ABCD1, ALOX5, MKNK1, MYOF, SCARB2, MRC1, NDP, TBK1, FGF5, ELK4, PLAU, GRB2, ABCA4, RIPK2, GRN, CCR2, LMO4, IDO1, KLF6, PPARGC1A, MYF6, ORAI1, TRPV4, GATA3, IRF8, NLRP3, NFE2L2, AMBP, P2RY12, PILRA, FGA, PTGER2, CRHR2, GRAMD4, PDE5A, IL21, WNT5A, NOD1, PTGFR, CLEC4M, ODC1, ING4, MDK, IFNB1, XBP1, HECTD3, GNAS, SELL, TMEM178A, ENTPD1, HOXC8, TARDBP, NR1H2, LGALS3BP, EIF4EBP3, HTR7, IL15, ERN1, TGIF1, ANPEP, LDLR, SLC7A2, PELI1, BTC, AZI2, TICAM2, LAX1, SCGB1A1, GIPR, GAS6, PRKCE, ARRB1, LOXL1, CREB1, ITGA5, BTK, CLIC4, FOXN4, ATF1, CXCL3, CFB, SPHKAP, CEBPB, ARL11, ZDHHC1, LRRC19, CASP8, PRKCA, ADAM17, HDGF, CFH, TET2, ESR2, TANK, ATOX1, RIPK1, IL5, IL6R, BAG4, RGS10, SOCS3, FOSB, HPX, CRH, MEF2A, PTN, MOGAT1, ZMPSTE24, MARK2, LAT2, XDH, CCR4, JAK2, CD5, CYB5R4, WNT3A, MEP1A, STRA6, ZNF106, IL1R2, TNFRSF11B, SIGIRR, ELF3, CTSB, CAMK4, UCP2, LEP, LY96, RC3H1, PPARA, TBL1XR1, SPHK1, LECT2, B3GNT2, CARD14, TNFSF12, CYP1A2, ZG16, PSMB8, ABCB4, TRPV1
Column: 41467_2022_34081_MOESM11_ESM.xlsx-11_shControl_Upstream_reg-2000-2022_QIAGEN_All_rights_reserved
Caption: of KPC-shBrca2-CM, KPC-shControl-CM, or normal growth medium (DMEM), as control (Fig. 5a, Supplementary Data **8**)  Supplementary Data 8

Paper: PMC9622893 (part 3 of 3)
